Gene lists read by software from the paper's tables and supplementary files (Rummagene). Names were converted to human gene symbols, whatever the organism studied; row order is not kept.

Genes (14): CCL2, CCL5, IL10, IL13, IL17A, IL18, IL2, IL22, IL27, IL4, IL5, IL6, IL9, TNF
Column: 41563_2026_2625_MOESM13_ESM.xlsx-Fig_6s-Unnamed_2

Paper: PMC13658017
